Gene lists read by software from the paper's tables and supplementary files (Rummagene). Names were converted to human gene symbols, whatever the organism studied; row order is not kept.

Genes (34): ACO2 FLVCR1 PGRMC1 FECH FTH1 HAMP CALR TFR2 CD163 GLRX5 GSTP1 FXN SLC46A1 SLC25A37 TFRC HMOX2 FTL CYBRD1 HPX IREB2 SLC48A1 SLC11A1 HEPH SLC11A2 HFE HP ACO1 PCBP1 CP HMOX1 TF FTMT LRP1 CUBN
Column: NIHMS1770578-supplement-Supplement1.docx-1-Gene_Symbol
Caption: based on their known biological roles in iron homeostasis and are listed in the **Supplementary Information**  Additional file 1: Section I. Expanded results; Table S1. Iron homeostasis gene, data extraction, and extreme outlier summary; Table S2. Number of DNA methylation observations by day in discovery and replication samples; Table S3. Summary of significant and suggestive associations for base models (no adjustment for CTH); Table S4. Summary of significant and suggestive associations for CTH-adjusted models; Figure S1. Flow chart for prioritization of findings for replication; Table S5. Summary of prioritization of top hits in base models (i.e., unadjusted for CTH to allow for replication by MethySeq); Figure S2. Discovery phase spaghetti plots depicting DNA methylation over 13 days post-aSAH for top hits in STEAP3, APP, and TNF; Table S6. Discovery and replication levels of DNA methylation as measured by beta values (corresponds with Figure 2); Table S7. Discovery phase participant characteristics by trajectory group for cg25713625 (STEAP3), cg08866780 (APP), and cg08553327 (TNF); Table S8. Discovery phase patient outcome distributions by base model trajectory groups for cg25713625 (STEAP3), cg08866780 (APP), and cg08553327 (TNF); Figure S3. Sankey plots depicting shifts in trajectory group assignment between discovery phase base and CTH-adjusted models; Table S9. Results of discovery phase binary logistic regression examining associations of continuous cg25713625 (STEAP3) CSF DNA methylation with patient outcomes while controlling for age, sex, self-identified race, and Fisher grade in cross-sectional time points; Table S10. Characteristics of the subset of participants with blood DNA methylation available on days 0–2 post-aSAH; Figure S4. Correlation between cg25713625 (STEAP3) CSF and Blood DNA Methylation, Days 0–2 post-aSAH; Table S11. Results of binary logistic regression examining associations of continuous cg25713625 (STEAP3) DNA methylation with patient outcomes while controlling for age, sex, self-identified race, and Fisher grade in the subset of participants with both blood and CSF available on days 0–2 post-aSAH in the discovery sample; Figure S5. Replication DNA methylation trajectory plots for CpGs near cg08866780 (APP); Figure S6. Replication DNA methylation trajectory plots for CpGs near cg08553327 (TNF); Table S12. Post-GBTA diagnostic summary for replication data group-based trajectory analysis for sites in STEAP3, APP, and TNF; Table S13. Replication results of binary logistic regression examining associations of cg08553327 (TNF), sites 3 and 4, with patient outcomes while controlling for age, sex, self-identified race, and Fisher grade; Figure S7. Comparison of cg25713625 (STEAP3) DNA methylation data from validation samples overlapping between discovery and replication data; Figure S8. Sankey plot depicting shifts in trajectory group assignment between discovery and replication analyses for cg25713625 (STEAP3) replica [...]

Genes (29): CUBN PCBP1 FTL ACO1 FTH1 SLC11A2 HPX HMOX2 IREB2 TFRC TF APP TNF LRP1 CP ACO2 CYBRD1 CALR FLVCR1 TFR2 SLC48A1 SLC25A37 GSTP1 GLRX5 SLC46A1 FXN STEAP3 HJV FTMT
Column: NIHMS1770578-supplement-Supplement1.docx-3-Gene

Genes (24): HJV PCBP1 STEAP3 TFRC CYBRD1 SLC40A1 TNF SLC11A2 FTL FLVCR1 SLC11A1 GLRX5 LRP1 SLC46A1 IREB2 APP TF TFR2 FTH1 GSTP1 SLC25A37 ACO2 HMOX2 CALR
Column: NIHMS1770578-supplement-Supplement1.docx-4-Gene

Genes (8): SLC11A2 ACO2 TNF ACO1 SLC25A37 APP STEAP3 FXN
Column: NIHMS1770578-supplement-Supplement1.docx-5-Candidate_gene

Paper: PMC8788201
